Paper: PMC11523942
Source: Rummagene, which extracts columns of genes from supplementary tables. Genes are given as human symbols even where the study used another organism, and not in the table's order.

Column: 44276_2024_46_MOESM3_ESM.docx-0-Gene_refGeneWithVer
Genes (13): ABCB1, ERCC1, ACRV1, DPYD, ATXN1, MGMT, RUNDC3B, PRKDC, POLR1G, TYMS, VEGFA, XRCC1, GSTP1
